Paper: PMC9300822
Source: Rummagene, which extracts columns of genes from supplementary tables. Genes are given as human symbols even where the study used another organism, and not in the table's order.

Column: Table_1.docx-0-Genes
Caption: The primer sequences of different genes used in the present study are shown in **Supplementary Table 1**  Click here for additional data file
Genes (6): HPRT1, MT-CO2, HMOX1, IDO1, CYBB, IL10
